Paper: PMC11292324
Source: Rummagene, which extracts columns of genes from supplementary tables. Genes are given as human symbols even where the study used another organism, and not in the table's order.

Column: WJD-15-1562.nxml-Table_3-Gene_symbol
Genes (46): ADORA2B, AIF1, BMP2, C1orf21, CDS1, CEP152, CHRNE, CLIC5, CYP2C8, DPYSL3, EGR2, F2R, F3, FAM153A, FGF1, FOXC1, FRY, FUT6, GAS1, GMDS, HOXD1, HSPA12A, HYAL1, IQGAP2, ITGB1, LCN1, MGAT5, MME, PAM, PLA2R1, PLCE1, POU2F2, PTPRD, PTPRO, RFC4, SEMA5A, SLC9A1, ST3GAL6, THBS1, THSD7A, TNNC1, TUBB4A, TYRO3, UGT2B17, VEGFA, XPNPEP2

Column: WJD-15-1562.nxml-Table_5-Name
Genes (10): AKT1, CASP3, EGFR, ESR1, HSP90AA1, JUN, MAPK3, SRC, STAT3, TNF
